Paper: PMC11693446
Source: Rummagene, which extracts columns of genes from supplementary tables. Genes are given as human symbols even where the study used another organism, and not in the table's order.

Column: Table1.docx-0-Gene
Genes (10): ACAN COL2A1 COL10A1 COL11A2 SHOX COMP MATN3 COL11A1 NPR2 FGFR3
